Source: Rummagene, which extracts columns of genes from supplementary tables. Genes are given as human symbols even where the study used another organism, and not in the table's order.

Genes (16): CD151, COQ2, GLA, INF2, ITGA3, LAMB2, LMX1B, NPHS1, NPHS2, PDSS1, PDSS2, PLCE1, SCARB2, SMARCAL1, TRPC6, WT1
Column: mmc1.xlsx-S1b_Gene_panels_-_archive-NEF11v16_1

Genes (28): ACTN4, ARHGAP24, ARHGDIA, CD151, CD2AP, COQ2, COQ6, COQ8B, CUBN, DGKE, FAT1, INF2, ITGA3, ITGB4, LAMB2, LMX1B, MYO1E, NPHS1, NPHS2, PDSS1, PDSS2, PLCE1, PTPRO, SCARB2, SMARCAL1, TRPC6, TTC21B, WT1
Column: mmc1.xlsx-S1b_Gene_panels_-_archive-NEF11v16_2

Genes (22): ALDOB, APRT, ATP6V0A4, ATP6V1B1, ATP7B, CASR, CLCN5, CLDN16, CLDN19, CTNS, G6PC1, GALT, HPRT1, NHERF1, SLC22A12, SLC2A9, SLC34A1, SLC37A4, SLC3A1, SLC4A1, SLC7A9, XDH
Column: mmc1.xlsx-S1b_Gene_panels_-_archive-NEF12v16_1

Genes (15): CEP164, CEP290, GLIS2, INVS, IQCB1, NEK8, NPHP1, NPHP3, NPHP4, RPGRIP1L, SDCCAG8, TMEM67, TTC21B, WDR19, ZNF423
Column: mmc1.xlsx-S1b_Gene_panels_-_archive-NEF13v16_1

Genes (21): AGXT, ANKS6, CEP164, CEP290, FAN1, GLIS2, INVS, IQCB1, NEK8, NPHP1, NPHP3, NPHP4, RPGRIP1L, SDCCAG8, SLC41A1, SLC4A1, TMEM67, TTC21B, WDR19, XPNPEP3, ZNF423
Column: mmc1.xlsx-S1b_Gene_panels_-_archive-NEF13v16_2

Genes (18): BMPR2, CACNA1H, CUL3, CYP11B1, CYP11B2, CYP17A1, HSD11B2, KCNJ5, KLHL3, NR3C1, NR3C2, SARS2, SCNN1A, SCNN1B, SCNN1G, STX16, WNK1, WNK4
Column: mmc1.xlsx-S1b_Gene_panels_-_archive-NEF15v18_1

Genes (6): HSD11B2, SCNN1A, SCNN1B, SCNN1G, WNK1, WNK4
Column: mmc1.xlsx-S1b_Gene_panels_-_archive-NEF15v16_1

Genes (10): CUL3, HSD11B2, KLHL3, NR3C2, SCNN1A, SCNN1B, SCNN1G, STX16, WNK1, WNK4
Column: mmc1.xlsx-S1b_Gene_panels_-_archive-NEF15v16_2

Genes (31): ALDOB, AMN, ARSA, ATP7B, BCS1L, CLCN5, COQ7, COQ9, COX10, CTNS, CUBN, EHHADH, FAH, FAHD2A, G6PC1, GALT, GLA, HNF4A, LRP2, OCRL, PSAP, RMND1, SLC16A12, SLC2A2, SLC34A1, SLC37A4, SLC5A2, SLC6A19, SLC6A20, VIPAS39, VPS33B
Column: mmc1.xlsx-S1b_Gene_panels_-_archive-NEF16v18_1

Genes (14): ALDOB, ARSA, ATP7B, CLCN5, CTNS, FAH, FAHD2A, G6PC1, GALT, GLA, OCRL, PSAP, SLC2A2, SLC37A4
Column: mmc1.xlsx-S1b_Gene_panels_-_archive-NEF16v16_1

Genes (15): ALDOB, ARSA, ATP7B, CLCN5, CTNS, EHHADH, FAH, FAHD2A, G6PC1, GALT, GLA, OCRL, PSAP, SLC2A2, SLC37A4
Column: mmc1.xlsx-S1b_Gene_panels_-_archive-NEF16v16_2

Genes (158): ADAMTS9, AGXT, AHI1, ALG5, ALG6, ALG8, ALG9, ALMS1, ANKS3, ANKS6, ARL13B, ARL3, ARL6, ARMC9, ATXN10, B9D1, B9D2, BBIP1, BBS1, BBS10, BBS12, BBS2, BBS4, BBS5, BBS7, BBS9, BICC1, C2CD3, CBY1, CC2D2A, CCDC28B, CDC73, CDKN1C, CENPF, CEP104, CEP120, CEP164, CEP290, CEP41, CEP55, CEP83, CILK1, CLDN10, COL4A1, COL4A4, CPLANE1, CPT2, CRB2, CSPP1, DCDC2, DDX59, DHCR7, DICER1, DNAJB11, DYNC2H1, DYNC2I1, DYNC2I2, DYNC2LI1, DYNLT2B, DZIP1L, EVC, EVC2, EXOC8, FAM149B1, FAN1, GANAB, GLIS2, GLIS3, GPC3, HNF1B, HYLS1, IFT122, IFT140, IFT172, IFT27, IFT43, IFT52, IFT54, IFT57, IFT74, IFT80, IFT81, INPP5E, INTU, INVS, IQCB1, JAG1, KATNIP, KIAA0586, KIAA0753, KIF14, KIF3B, KIF7, LRP5, LZTFL1, MAP7D3, MAPKBP1, MKKS, MKS1, MUC1, NCAPG2, NEK1, NEK8, NOTCH2, NPHP1, NPHP3, NPHP4, ODAD1, OFD1, PBX1, PCM1, PDE6D, PIBF1, PKD1, PKD2, PKHD1, PMM2, POC1B, PRKCSH, REN, RERE, RMND1, RPGRIP1, RPGRIP1L, SCLT1, SDCCAG8, SEC61A1, SEC61B, SEC63, SLC38A12, SLC41A1, SLC4A1, TBX18, TCTN1, TCTN2, TCTN3, TMEM107, TMEM138, TMEM216, TMEM231, TMEM237, TMEM67, TMEM72, TOGARAM1, TRIM32, TSC1, TSC2, TTC21B, TTC8, TXNDC15, UMOD, VHL, WDPCP, WDR19, WDR35, XPNPEP3, ZIC3, ZNF423
Column: mmc1.xlsx-S1b_Gene_panels_-_archive-NEF17v21_1

Genes (115): AGXT, AHI1, ALG8, ANKS3, ANKS6, ARL13B, ARL6, ATXN10, B9D1, B9D2, BBIP1, BBS1, BBS10, BBS12, BBS2, BBS4, BBS5, BBS7, BBS9, BICC1, C2CD3, CC2D2A, CDKN1C, CEP120, CEP164, CEP290, CEP41, CEP83, COL4A1, CPLANE1, CPT2, CRB2, CSPP1, DCDC2, DDX59, DNAJB11, DYNC2H1, DYNC2I1, DYNC2I2, DYNC2LI1, DYNLT2B, DZIP1L, EVC, EVC2, FAN1, GANAB, GLIS2, GLIS3, GPC3, HNF1B, IFT122, IFT140, IFT172, IFT27, IFT43, IFT52, IFT54, IFT57, IFT80, IFT81, INPP5E, INVS, IQCB1, KATNIP, KIAA0586, KIF14, KIF7, LZTFL1, MAP7D3, MAPKBP1, MKKS, MKS1, MUC1, NEK1, NEK8, NPHP1, NPHP3, NPHP4, ODAD1, OFD1, PBX1, PDE6D, PKD1, PKD2, PKHD1, PMM2, RMND1, RPGRIP1, RPGRIP1L, SCLT1, SDCCAG8, SEC61A1, SEC61B, SLC38A12, SLC41A1, SLC4A1, TBX18, TCTN1, TCTN2, TCTN3, TMEM107, TMEM138, TMEM216, TMEM231, TMEM237, TMEM67, TRIM32, TTC21B, TTC8, UMOD, WDPCP, WDR19, WDR35, XPNPEP3, ZNF423
Column: mmc1.xlsx-S1b_Gene_panels_-_archive-NEF17v18_1

Genes (50): AHI1, ARL13B, ARL6, B9D1, B9D2, BBS1, BBS10, BBS12, BBS2, BBS4, BBS5, BBS7, BBS9, BICC1, CC2D2A, CDKN1C, CEP164, CEP290, CEP41, CPLANE1, CPT2, GLIS2, HNF1B, INPP5E, INVS, IQCB1, KIF7, MKKS, MKS1, NEK8, NPHP1, NPHP3, NPHP4, OFD1, PKD1, PKD2, PKHD1, RPGRIP1L, SDCCAG8, TCTN1, TCTN3, TMEM138, TMEM216, TMEM231, TMEM237, TMEM67, TTC21B, UMOD, WDR19, ZNF423
Column: mmc1.xlsx-S1b_Gene_panels_-_archive-NEF17v16_1

Genes (70): AHI1, ANKS6, ARL13B, ARL6, B9D1, B9D2, BBS1, BBS10, BBS12, BBS2, BBS4, BBS5, BBS7, BBS9, BICC1, CC2D2A, CDKN1C, CEP164, CEP290, CEP41, CPLANE1, CPT2, CSPP1, DYNC2H1, DYNC2I1, EVC, EVC2, FAN1, GLIS2, GPC3, HNF1B, IFT122, IFT140, IFT172, IFT43, IFT80, INPP5E, INVS, IQCB1, KIF7, LZTFL1, MKKS, MKS1, NEK1, NEK8, NPHP1, NPHP3, NPHP4, OFD1, PKD1, PKD2, PKHD1, RPGRIP1, RPGRIP1L, SDCCAG8, TCTN1, TCTN2, TCTN3, TMEM138, TMEM216, TMEM231, TMEM237, TMEM67, TTC21B, UMOD, WDPCP, WDR19, WDR35, XPNPEP3, ZNF423
Column: mmc1.xlsx-S1b_Gene_panels_-_archive-NEF17v16_2

Genes (8): DMP1, FGF23, FGFR1, GALNT3, NHERF1, PHEX, SLC34A1, SLC34A3
Column: mmc1.xlsx-S1b_Gene_panels_-_archive-NEF18v16_1

Genes (17): ATP6V0A4, ATP6V1B1, BSND, CA2, CLCNKB, COQ9, EHHADH, FBXL4, FN1, G6PC1, KCNJ1, SLC12A1, SLC12A3, SLC37A4, SLC4A1, SLC4A4, UQCC2
Column: mmc1.xlsx-S1b_Gene_panels_-_archive-NEF19v18_1

Genes (8): ATP6V0A4, ATP6V1B1, CA2, FN1, G6PC1, SLC37A4, SLC4A1, SLC4A4
Column: mmc1.xlsx-S1b_Gene_panels_-_archive-NEF19v16_1

Genes (9): ALDOB, ATP7B, CTNS, G6PC1, GALT, HPRT1, SLC22A12, SLC2A9, SLC37A4
Column: mmc1.xlsx-S1b_Gene_panels_-_archive-NEF21v16_1

Genes (19): ACTN4, C3, CD2AP, CFH, CFHR5, COL4A1, COL4A3, COL4A4, COL4A5, FN1, INF2, LMX1B, MYH9, MYO1E, NPHS1, NPHS2, SLC7A7, TRPC6, WT1
Column: mmc1.xlsx-S1b_Gene_panels_-_archive-NEF23v18_1

Genes (17): ACTN4, C3, CD2AP, CFH, CFHR5, COL4A3, COL4A4, COL4A5, FN1, INF2, LMX1B, MYH9, MYO1E, NPHS1, NPHS2, TRPC6, WT1
Column: mmc1.xlsx-S1b_Gene_panels_-_archive-NEF23v16_1

Genes (140): ACE, ACTN4, AGT, AGTR1, AGXT, ALG1, AMN, ANKS6, APOA1, APOL1, ARHGDIA, ATXN10, B2M, BBIP1, BCS1L, C3, CD151, CD2AP, CD46, CEP164, CEP290, CFB, CFH, CFHR5, CFI, CHD7, CLCN5, COL4A3, COL4A4, COL4A5, COQ2, COQ6, COQ8B, CRB2, CTNS, CUBN, CYP11B1, CYP11B2, DACT1, DCDC2, DGKE, DSTYK, EMP2, EYA1, FAN1, FAT1, FGA, FN1, FOXC2, FRAS1, FREM1, FREM2, GATA3, GLA, GLIS2, GRHPR, GRIP1, GSN, HNF1B, HOGA1, HPSE2, IFT27, IFT54, IFT81, INF2, INVS, IQCB1, ITGA3, ITGA8, JAG1, KANK1, KANK2, KANK4, KATNIP, KIAA0586, LAMB2, LMNA, LMX1B, LRIG2, LYZ, MAFB, MAGI2, MAP7D3, MAPKBP1, MUC1, MYH11, MYH9, MYO1E, NEK8, NOTCH2, NPHP1, NPHP3, NPHP4, NPHS1, NPHS2, NUP107, NUP205, NUP93, OCRL, OFD1, OSGEP, PAX2, PBX1, PDSS1, PDSS2, PKD1, PKD2, PKHD1, PLCE1, PMM2, PTPRO, REN, RMND1, ROBO2, RPGRIP1L, RRM2B, SALL1, SCARB2, SDCCAG8, SGPL1, SIX5, SLC41A1, SLC4A1, SLC7A7, SMARCAL1, SOX17, TBX18, TMEM67, TNXB, TRAP1, TRPC6, TTC21B, UMOD, VIPAS39, VPS33B, WDR19, WT1, XPNPEP3, ZMPSTE24, ZNF423
Column: mmc1.xlsx-S1b_Gene_panels_-_archive-NEF24v18_1

Genes (75): ACTN4, AGXT, ANKS6, APOL1, ARHGDIA, C3, CD151, CD2AP, CEP164, CEP290, CFH, CFHR5, CLCN5, COL4A3, COL4A4, COL4A5, COQ2, COQ8B, CTNS, DGKE, DSTYK, EYA1, FAN1, FAT1, FN1, GATA3, GLA, GLIS2, GRHPR, HNF1B, HOGA1, HPSE2, INF2, INVS, IQCB1, ITGA3, JAG1, LAMB2, LMX1B, LRIG2, MYH9, MYO1E, NEK8, NOTCH2, NPHP1, NPHP3, NPHP4, NPHS1, NPHS2, OCRL, PAX2, PDSS1, PDSS2, PKD1, PKD2, PLCE1, PTPRO, REN, ROBO2, RPGRIP1L, SCARB2, SDCCAG8, SLC41A1, SLC4A1, SMARCAL1, SOX17, TMEM67, TRPC6, TTC21B, UMOD, UPK3A, WDR19, WT1, XPNPEP3, ZNF423
Column: mmc1.xlsx-S1b_Gene_panels_-_archive-NEF24v16_1

Genes (28): ALG5, ALG6, ALG8, ALG9, CDC73, COL4A1, DNAJB11, GANAB, HNF1B, JAG1, LRP5, MUC1, NOTCH2, NPHP1, OFD1, PKD1, PKD2, PKHD1, PRKCSH, REN, SEC61A1, SEC61B, SEC63, SLC38A12, TSC1, TSC2, UMOD, VHL
Column: mmc1.xlsx-S1b_Gene_panels_-_archive-NEF26v21_1

Genes (20): ALG8, COL4A1, DNAJB11, GANAB, HNF1B, MUC1, OFD1, PKD1, PKD2, PKHD1, PRKCSH, REN, SEC61A1, SEC61B, SEC63, SLC38A12, TSC1, TSC2, UMOD, VHL
Column: mmc1.xlsx-S1b_Gene_panels_-_archive-NEF26v18_1

Genes (9): HNF1B, OFD1, PKD1, PKD2, PKHD1, PRKCSH, REN, SEC63, UMOD
Column: mmc1.xlsx-S1b_Gene_panels_-_archive-NEF26v16_1

Genes (378): ACE, ACTG2, ACTN4, ADAMTS13, AGT, AGTR1, AGXT, AHI1, ALDOB, ALG1, ALG8, ALMS1, AMN, ANKS3, ANKS6, ANLN, ANO1, ANOS1, AP2S1, APOA1, APOL1, APRT, AQP2, ARHGAP24, ARHGDIA, ARL13B, ARL6, ARSA, ATP6V0A4, ATP6V1B1, ATP7B, ATXN10, AVP, AVPR2, B2M, B9D1, B9D2, BBIP1, BBS1, BBS10, BBS12, BBS2, BBS4, BBS5, BBS7, BBS9, BCS1L, BICC1, BMP4, BMPR2, BSND, C2CD3, C3, CA2, CACNA1H, CACNA1S, CASR, CC2D2A, CCNQ, CD151, CD2AP, CD46, CDKN1C, CEP120, CEP164, CEP290, CEP41, CEP83, CFB, CFH, CFHR1, CFHR2, CFHR3, CFHR4, CFHR5, CFI, CHD1L, CHD7, CHRM3, CLCN5, CLCNKA, CLCNKB, CLDN16, CLDN19, CNNM2, COL4A1, COL4A3, COL4A4, COL4A5, COQ2, COQ4, COQ6, COQ7, COQ8A, COQ8B, COQ9, COX10, CPLANE1, CPT2, CRB2, CSPP1, CTNS, CUBN, CUL3, CYP11B1, CYP11B2, CYP17A1, CYP24A1, DACT1, DCDC2, DDX59, DGAT1, DGKE, DMP1, DNAJB11, DST, DSTYK, DYNC2H1, DYNC2I1, DYNC2I2, DYNC2LI1, DYNLT2B, DZIP1L, EGF, EHHADH, ELP1, EMP2, ENPP1, EPCAM, EVC, EVC2, EYA1, FAH, FAHD2A, FAM20A, FAN1, FAT1, FBXL4, FGA, FGF20, FGF23, FGF8, FGFR1, FH, FLCN, FN1, FOXC2, FOXF1, FRAS1, FREM1, FREM2, FXYD2, G6PC1, GALNT3, GALT, GANAB, GATA3, GDNF, GLA, GLI3, GLIS2, GLIS3, GNA11, GPC3, GPC5, GREB1L, GRHPR, GRIP1, GSN, GUCY2C, HAAO, HNF1B, HNF4A, HOGA1, HOXD13, HPRT1, HPSE2, HSD11B2, IFT122, IFT140, IFT172, IFT27, IFT43, IFT52, IFT54, IFT57, IFT80, IFT81, INF2, INPP5E, INVS, IQCB1, ITGA3, ITGA8, ITGB4, JAG1, KANK1, KANK2, KANK4, KATNIP, KCNJ1, KCNJ10, KCNJ5, KIAA0586, KIF14, KIF7, KL, KLHL3, KYNU, LAGE3, LAMB2, LCAT, LMNA, LMOD1, LMX1B, LPP, LRIG2, LRP2, LRP4, LYZ, LZTFL1, MAFB, MAGED2, MAGI2, MAP7D3, MAPKBP1, MET, MKKS, MKS1, MUC1, MYH11, MYH9, MYO1E, MYO5B, NEK1, NEK8, NEUROG3, NGF, NHERF1, NOTCH2, NPHP1, NPHP3, NPHP4, NPHS1, NPHS2, NR3C1, NR3C2, NUP107, NUP205, NUP93, OCRL, ODAD1, OFD1, OSGEP, PAX2, PAX8, PBX1, PCBD1, PDE6D, PDSS1, PDSS2, PHEX, PKD1, PKD2, PKHD1, PLCE1, PMM2, PODXL, PRDM12, PRKCSH, PSAP, PTEN, PTH1R, PTPRO, PYGM, REN, RET, RETREG1, RMND1, ROBO2, RPGRIP1, RPGRIP1L, RRM2B, SALL1, SALL4, SARS2, SCARB2, SCLT1, SCN11A, SCN4A, SCNN1A, SCNN1B, SCNN1G, SDCCAG8, SDHB, SEC61A1, SEC61B, SEC63, SGPL1, SIX1, SIX2, SIX5, SLC12A1, SLC12A3, SLC16A12, SLC22A12, SLC26A3, SLC2A2, SLC2A9, SLC34A1, SLC34A3, SLC36A2, SLC37A4, SLC38A12, SLC3A1, SLC41A1, SLC4A1, SLC4A4, SLC5A2, SLC6A19, SLC6A20, SLC7A7, SLC7A9, SLC9A3, SLIT2, SMARCAL1, SOX17, SPINT2, SPTLC1, SPTLC2, STRA6, STX16, TBC1D1, TBX18, TCTN1, TCTN2, TCTN3, THBD, TMEM107, TMEM138, TMEM216, TMEM231, TMEM237, TMEM67, TNXB, TP53RK, TPRKB, TRAP1, TRIM32, TRPC6, TRPM6, TSC1, TSC2, TTC21B, TTC8, UMOD, UPK3A, UQCC2, VDR, VHL, VIPAS39, VPS33B, WDPCP, WDR19, WDR35, WDR73, WNK1, WNK4, WNT4, WT1, XDH, XPNPEP3, XPO5, YRDC, ZEB2, ZIC3, ZMPSTE24, ZNF423
Column: mmc1.xlsx-S1b_Gene_panels_-_archive-NEF00v18_1

Genes (223): ACE, ACTN4, ADAMTS13, AGT, AGTR1, AGXT, AHI1, ALDOB, ALMS1, ANKS6, ANOS1, APOL1, APRT, AQP2, ARHGDIA, ARL13B, ARL6, ARSA, ATP6V0A4, ATP6V1B1, ATP7B, AVP, AVPR2, B9D1, B9D2, BBS1, BBS10, BBS12, BBS2, BBS4, BBS5, BBS7, BBS9, BICC1, BSND, C3, CA2, CACNA1S, CASR, CC2D2A, CCNQ, CD151, CD2AP, CD46, CDKN1C, CEP164, CEP290, CEP41, CFB, CFH, CFHR1, CFHR3, CFHR4, CFHR5, CFI, CHD7, CHRM3, CLCN5, CLCNKA, CLCNKB, CLDN16, CLDN19, CNNM2, COL4A3, COL4A4, COL4A5, COQ2, COQ8B, CPLANE1, CPT2, CSPP1, CTNS, CUL3, CYP24A1, DGKE, DMP1, DSTYK, DYNC2H1, DYNC2I1, EGF, EHHADH, EVC, EVC2, EYA1, FAH, FAHD2A, FAM20A, FAN1, FAT1, FGF23, FGFR1, FH, FLCN, FN1, FRAS1, FREM1, FREM2, FXYD2, G6PC1, GALNT3, GALT, GATA3, GDNF, GLA, GLIS2, GPC3, GRHPR, GRIP1, HNF1B, HOGA1, HPRT1, HPSE2, HSD11B2, IFT122, IFT140, IFT172, IFT43, IFT80, INF2, INPP5E, INVS, IQCB1, ITGA3, ITGA8, JAG1, KCNJ1, KCNJ10, KIF7, KLHL3, LAMB2, LMX1B, LRIG2, LZTFL1, MET, MKKS, MKS1, MYH9, MYO1E, NEK1, NEK8, NHERF1, NOTCH2, NPHP1, NPHP3, NPHP4, NPHS1, NPHS2, NR3C2, OCRL, OFD1, PAX2, PAX8, PDSS1, PDSS2, PHEX, PKD1, PKD2, PKHD1, PLCE1, PRKCSH, PSAP, PTPRO, PYGM, REN, RET, ROBO2, RPGRIP1, RPGRIP1L, SALL1, SALL4, SARS2, SCARB2, SCNN1A, SCNN1B, SCNN1G, SDCCAG8, SEC63, SIX1, SLC12A1, SLC12A3, SLC22A12, SLC2A2, SLC2A9, SLC34A1, SLC34A3, SLC37A4, SLC3A1, SLC41A1, SLC4A1, SLC4A4, SLC7A9, SMARCAL1, SOX17, STX16, TCTN1, TCTN2, TCTN3, THBD, TMEM138, TMEM216, TMEM231, TMEM237, TMEM67, TRIM32, TRPC6, TRPM6, TSC1, TSC2, TTC21B, TTC8, UMOD, UPK3A, VHL, WDPCP, WDR19, WDR35, WNK1, WNK4, WNT4, WT1, XDH, XPNPEP3, ZNF423
Column: mmc1.xlsx-S1b_Gene_panels_-_archive-NEF00v16_1

Genes (238): ACE, ACTN4, AGK, AGXT, AHI1, ALG1, ALG6, ALG8, ALMS1, ANKS3, ANLN, APOA1, APOE, APOL1, APRT, AQP2, ARHGAP24, ARL13B, ARMC9, ATP6V0A4, ATP6V1B1, ATP7B, AVP, AVPR2, BBIP1, BBS1, BBS10, BBS12, BBS2, BBS4, BBS5, BBS7, BBS9, BICC1, BMP4, BMPR2, BNC2, C3, CACNA1D, CACNA1H, CACNA1S, CASR, CC2D2A, CD151, CD2AP, CD46, CEP120, CEP164, CEP290, CFB, CFH, CFHR1, CFHR3, CFHR4, CFHR5, CFI, CHD1L, CHD7, CLCN2, CLCN5, CLCNKA, CLCNKB, CLDN16, CLDN19, COL4A1, COL4A3, COL4A4, COL4A5, COQ2, COQ6, COQ8A, COQ8B, CPLANE1, CPT2, CRB2, CSPP1, CTNS, CUBN, CYP11B1, CYP11B2, CYP17A1, CYP24A1, CYP2R1, DAAM2, DCDC2, DHCR7, DNAJB11, DYNC2H1, DYNC2I1, DYNLT2B, EVC2, EYA1, FAH, FAM20A, FAN1, FAT1, FGA, FH, FLG, FN1, FRAS1, FREM2, FXYD2, GALNT3, GALT, GANAB, GATA3, GDNF, GLA, GLI3, GREB1L, GRHPR, GSN, HNF1B, HOGA1, HPRT1, HSD11B2, IFT140, IFT172, IFT43, IFT54, INF2, INPP5E, IQCB1, ITGB4, JAG1, KANK2, KANK4, KCNJ1, KCNJ5, KIAA0586, KIF14, KIF7, KLHL3, KYNU, LAMA5, LAMB2, LMX1B, LRIG2, MAFB, MAGED2, MKKS, MKS1, MMACHC, MTRR, MUC1, MYH11, MYH9, NEK1, NEK8, NHERF1, NOTCH2, NPHP1, NPHP3, NPHP4, NPHS1, NPHS2, NUP107, NUP93, OCRL, OFD1, OSGEP, PAX2, PBX1, PHEX, PKD1, PKD2, PKHD1, PLCE1, PMM2, PODXL, PRKCSH, PTEN, PUF60, REN, RET, ROBO1, ROBO2, RPGRIP1, RPGRIP1L, RRM2B, SALL1, SALL4, SCNN1A, SCNN1B, SCNN1G, SDCCAG8, SEC61A1, SIX1, SIX5, SLC12A1, SLC12A3, SLC22A12, SLC2A9, SLC34A1, SLC34A3, SLC36A2, SLC37A4, SLC38A12, SLC3A1, SLC4A1, SLC5A2, SLC6A19, SLC7A7, SLC7A9, SLIT2, SMARCAL1, SOX17, TBC1D1, TBX18, TCTN2, TCTN3, THBD, TMEM231, TMEM237, TMEM67, TMEM72, TNXB, TRAP1, TRIM32, TRIM8, TRPC6, TRPM6, TSC1, TSC2, TTC21B, UMOD, UPK3A, VHL, WDPCP, WDR19, WDR35, WNK1, WNK4, WT1, XDH, XPNPEP3, ZMPSTE24
Column: mmc1.xlsx-S2a_Diagnostic_cohort-Gene

Genes (102): ACTN4, AGXT, ALG8, ALMS1, APOE, APOL1, AQP2, ATP6V0A4, ATP6V1B1, AVP, AVPR2, BBS1, BBS10, BBS12, BBS5, BICC1, C3, CACNA1D, CASR, CC2D2A, CD2AP, CD46, CEP290, CFH, CFHR1, CFHR3, CFHR4, CFI, CLCN5, CLCNKA, CLCNKB, COL4A1, COL4A3, COL4A4, COL4A5, CPT2, CTNS, CYP24A1, DAAM2, DNAJB11, EYA1, FH, FN1, FXYD2, GALNT3, GATA3, GLA, GREB1L, HNF1B, HOGA1, HSD11B2, IFT140, INF2, INPP5E, JAG1, KCNJ1, KIAA0586, LAMB2, LRIG2, MKKS, MUC1, NPHP1, NPHP3, NPHP4, NPHS1, NPHS2, OFD1, PAX2, PBX1, PHEX, PKD1, PKD2, PKHD1, PLCE1, PODXL, PRKCSH, PTEN, PUF60, RET, SALL4, SCNN1A, SCNN1G, SEC61A1, SLC12A1, SLC12A3, SLC34A1, SLC34A3, SLC3A1, SLC4A1, SLC5A2, SLC7A9, TBC1D1, TMEM67, TRIM8, TRPC6, TRPM6, TSC1, TSC2, TTC21B, UMOD, WNK4, WT1
Column: mmc1.xlsx-S2c_Multiple_occurences-Unnamed_0

Genes (99): ACTN4, AGXT, ALG8, ALMS1, APOE, APOL1, AQP2, ATP6V0A4, ATP6V1B1, AVP, AVPR2, BBS1, BBS10, BBS12, BBS5, BICC1, C3, CACNA1D, CASR, CC2D2A, CD2AP, CD46, CEP290, CFH, CFHR4, CFI, CLCN5, CLCNKB, COL4A1, COL4A3, COL4A4, COL4A5, CPT2, CTNS, CYP24A1, DAAM2, DNAJB11, EYA1, FH, FN1, FXYD2, GALNT3, GATA3, GLA, GREB1L, HNF1B, HOGA1, HSD11B2, IFT140, INF2, INPP5E, JAG1, KCNJ1, KIAA0586, LAMB2, LRIG2, MKKS, MUC1, NPHP1, NPHP3, NPHP4, NPHS1, NPHS2, OFD1, PAX2, PBX1, PHEX, PKD1, PKD2, PKHD1, PLCE1, PODXL, PRKCSH, PTEN, PUF60, RET, SALL4, SCNN1A, SCNN1G, SEC61A1, SLC12A1, SLC12A3, SLC34A1, SLC34A3, SLC3A1, SLC4A1, SLC5A2, SLC7A9, TBC1D1, TMEM67, TRIM8, TRPC6, TRPM6, TSC1, TSC2, TTC21B, UMOD, WNK4, WT1
Column: mmc1.xlsx-S3_Total_results_per_panel-Unnamed_0

Paper: PMC11403095 (part 2 of 2)
